Source: Rummagene, which extracts columns of genes from supplementary tables. Genes are given as human symbols even where the study used another organism, and not in the table's order.

Genes (1960): ACYP2 ARMCX2 NFIB RNF19A TCEAL1 ARF5 ARHGAP18 NUDT8 PTGDS ZNF331 H4C3 ING2 NUDT2 CPSF4 MUCL1 OSER1 PAFAH1B1 LRRC32 MAP2K3 TMEM168 OLFM2 USP18 MCM7 GSTT2B CKB GOLM1 NAGLU GAR1 PFN1 SIAH2 ASPA PSMB9 MATN2 CD47 IDNK RTL8B IL6ST TGFBR3 KAZALD1 CCDC34 NT5E HYCC1 SMCO4 LOXL4 INTS6 ATF4 SFRP4 NR4A2 P3H4 TMEM187 DUSP1 RPS4Y1 CD68 LY6D TMEM255B SPRY1 QPCT CES1 FIBIN ARSG UBE2L6 SRD5A3 HAPLN3 CKAP4 LRRC17 RRAS TMEM52 RIT1 CTSA COL8A1 HSP90AA1 TRIP11 HSF2 MEX3B MID1IP1 FBLN1 NFYB FLNA CREB5 FN1 PLPP1 FAHD1 CLU KIFC3 DSEL MIS18BP1 ALDH2 SPRYD3 COL6A5 MYO1D LMO7 RIPK2 HS6ST1 DNAJB4 SMPD1 ATG4B PLOD1 EPHB6 SQOR RAB11FIP2 TPM2 GEM TAGLN2 CSRP2 CPVL TNFAIP6 AOPEP IER2 MYCBP2 CRTAC1 PCOLCE2 UACA RAP2B RBFOX2 ADCY3 CEP350 VIT EDNRB HMGB3 ENAH COL4A1 POLR1F CHIC2 SERP2 ABI3BP AGTR1 COL3A1 CDH11 MOAP1 KDELR2 IL33 TRIM47 C1orf52 GCLM CSRP1 ATF7IP HSPA8 LIFR CLSTN3 DESI1 UQCC4 VAT1 MBNL2 ARL8B S100A2 ZFC3H1 MCM3 ERRFI1 GOT1 TNXB DKK3 NINJ2 FGFBP2 COL5A2 VCAM1 OMD COL21A1 CALU ATP2B1 ACTR6 GDF10 TMEM87B ANGPTL5 MLF1 HILPDA ITM2A BICC1 CD109 NUDT14 NQO1 TMSB4X COL1A1 PRXL2A RMND1 AK6 RAMP1 TMEM107 APOC1 AQP3 PRR5 CTSH UNC119 CES2 MT1A ARID4A MTERF2 EXOSC3 PRRX2 MXRA5 PLK3 HPRT1 MYL5 TMEM80 NKD1 SRFBP1 HSPB7 HSPB6 FAS ARL4D EHD2 BLOC1S2 HMCN1 NF1 KRT10 ST3GAL1 TMEM176B BLOC1S6 ASXL1 MAIP1 PDE6D TUBB6 SEPTIN4 CTNNAL1 C1QTNF1 CRABP2 SPON2 GAS1 KLF9 SEMA4C PFKP TMEM176A RHOB PAK1IP1 CCND1 HOXC9 IL15 MSMO1 SMC1A NABP1 KMT2C ZNF91 SPSB1 IL32 SLC3A2 SUCLA2 SRGAP1 OGFRL1 FAM110B C1QTNF7 RPL28 PCDH9 B3GALT4 FBLN7 DUSP14 EMCN SP5 SLC35F6 CORIN ARID5B CHCHD7 PTK7 NDRG3 CASK RPL17 YARS1 CADM3 FUOM ABL2 CPXM2 TRMT13 HSPH1 SRM RAB23 ANAPC13 CXCL16 HLA-A PHLDB2 TRIM56 MPLKIP ITSN2 TUBB2A FILIP1L ITGAV GSN WDR20 TRIM4 UBA5 FADS3 PDP1 HES1 PLAU HSPA9 MFAP2 SLPI BHLHE41 HEXA CD82 ATL1 EVA1B PPP1R18 CTHRC1 AHR GEMIN8 PSMD14 CISD1 SRPX2 MSX1 NPTX2 GPX8 THUMPD2 OLA1 EIF4EBP1 DKK2 LDLRAD4 STING1 HPGD NUCB1 WASF3 PTGIS TUBA1C ATP6V1B2 CD99 CDK2AP2 GPC3 RUVBL1 SERPINF1 BACE2 TAGLN LTC4S EBF1 PIP4P2 RGS16 LYPD3 PSMA5 FUT8 AKR7A2 KLF10 EXOSC9 TMEM150C CLEC3B SEC61A1 YWHAZ MYO10 CNN2 NAGK ACTG1 HMGCS1 FNDC4 SNAPC5 PLEKHH2 LRIG1 PHGDH BUB3 PXK TAF1D SRPRB CLEC2A DIRAS3 NUDT4 GABARAP ARL14EP MFSD11 THAP12 IGFBP3 PCSK5 LYPLAL1 NUP107 AP3B1 ARPC4 PTGER2 VSIR ECRG4 STMN3 APOBEC3G AGTRAP PPDPFL MOB3B C3 TGIF1 CHPF2 LATS2 TTC32 CXCL3 YJU2 ALG13 TNIP2 MAP1LC3A ATG101 PHLDA3 UBAC1 RCOR3 NCKAP5 CWC25 ACKR3 DNTTIP2 REEP3 GPC1 KDM5B MRPS6 GOLIM4 SCAMP3 LRRC2 FSTL1 FKBP11 RPS26 LARP6 TIPARP TNFAIP8 OGT TMEM203 MRPS18C NICOL1 GALM NOLC1 NAV2 UPF3B ACTR3 CAPS DNAJC1 GFER TUBA1A AXL PHF3 LRRFIP1 AKT3 MYOC TRPM7 BID EZR ENTPD1 CYBRD1 GRAMD2B TUBB IGFBP5 ARPC5L ETHE1 GPR176 KLF2 CLCN3 SFRP1 PRPF38A RPS27L BCKDHB RPS29 FSTL3 FLT3LG TDP2 TPM4 PDPN RPL22L1 PARP1 CD40 SLC6A6 HTATSF1 IFRD1 PLCG2 TMEM47 NEXN STK17A SLC39A6 CCM2 RASL11B PJA1 RCAN1 MEDAG TPM3 ELK3 SEPTIN11 PHLDA1 SCARA5 IL6 MTAP SLF2 NHERF2 PI16 TNFRSF12A KBTBD7 ARV1 DPYSL2 IFITM1 FBXW7 CXCL12 KCNE4 GPATCH4 BBS2 B4GALT1 IDI1 WHAMM GTPBP3 VIM POMT1 EMP1 TOGARAM1 AMD1 MYOF SLC25A43 TSPAN9 KREMEN1 NFKB2 FKBP1A BCL7B BRD2 CERT1 DDIT4 JUNB AR ZFAND5 KRABD5 GULP1 KRT14 DEPP1 ABCB7 PRR16 LIMS2 RABGAP1L LSP1 PPM1K DPYSL3 SNAPC1 DAP DIXDC1 DDX59 CAB39L SMIM10 LACTB SLC35E3 ADAMTSL4 MBD4 SUCO CIMAP1B PGF CREM LY6E G0S2 APOL3 DDB2 TNFSF13B TLE4 LYPLA1 AEBP1 ARL6IP6 HEBP2 MTUS1 APELA ATP5F1E MIF THBS1 DNAJA1 ZFAND1 MITF MIDN PEA15 SAR1A NOP56 PTGFR SLC35B3 YEATS4 AHNAK2 SENP7 FDPS LEPR TNC AKIRIN1 SESN3 LGALS1 FRZB NME4 IRX3 DHRSX IFI35 LSAMP HLA-DRB1 PDLIM4 ALDH3A2 VCAN DBN1 MAT2A CD55 C1orf122 NR2F2 DMKN MAFF BBS4 HSPA5 BNIP3 CSRNP1 CEP290 CLEC11A TNS3 THY1 THBS3 TM7SF3 TPMT PPP1R12B RCN1 COTL1 PDGFD CAV2 HMOX1 SGK1 SLC20A1 JMJD8 CALD1 HSPA2 NEK1 DMAC2L HAS2 PDXDC1 NINJ1 PRKDC DAAM1 CREB1 TSC22D1 SPEN IFIT1 SH3PXD2B ALDH6A1 PMEPA1 MMP27 EMX2 DRG2 CARHSP1 CASP8AP2 PPIF DDX3X HRCT1 SULF2 FLRT2 DPP4 AKR1C3 NFKBIZ AGT CAPNS1 CAVIN1 NAMPT APOE SVEP1 CDKN1C FOSL2 MASP1 RGS2 SVIL SERPINI1 CINP BTG1 SGCE AOX1 RAB31 IL20RB MED25 TRIM22 ALAS1 KLF13 STEAP4 MTRFR CBR3 RBM7 NTRK2 SYDE1 CTSK WDR45B HTRA3 FASTK CHCHD5 ERF TMEM216 ZNF33A SLC39A14 CTSZ DDX56 MECP2 SYTL2 ID2 MGP SDC4 IGSF10 TNFAIP2 NOP16 ZC2HC1A GALNT1 KRT2 F13A1 PPIC LPIN2 RGS9 SOCS3 LPAR6 IL11RA FBXO21 FAIM TRIO COL5A1 GBP2 SGCG ALDH18A1 PDGFRA MMP11 MORC3 COL4A2 MUC12 PLXNB2 CITED2 TMA16 PLAUR SCG5 EML1 PLSCR1 RALA KDM6B SMIM3 KCTD11 PPIB RABGAP1 IRF1 IDH3A TMSB10 IST1 BLMH IGFBP4 TCTN3 PDK4 EGFL7 GCFC2 RPP38 SHPRH TMEM38B PAICS ANO6 MRPL15 FXYD5 PDE1A MAP1B CEP85L ZFAND2A COL18A1 COPZ2 MTHFD2 C11orf71 GJA1 IER3 NRN1 TAPBP CLDN11 IL34 CCDC6 SNAI2 COMP ARL4A NEO1 BCS1L LURAP1L BTD NBN PEX2 COA6 MRGPRF STX10 DCK ATXN2 USP1 ASS1 ELANE BAZ2B HSP90B1 ASF1A SAC3D1 TLE1 DBP TPM1 LRIF1 C1QTNF3 CDK16 CRIP1 DNAJC9 UBE2K CFAP97 TNFRSF19 TGFBR1 IRS2 KCTD12 ANKRD37 FLNB PSEN1 RHBDD3 SEC23IP C7 TMEM37 GLT8D2 DUSP23 OSR2 SAT1 TTR UBR4 SMYD3 CHEK2 NIBAN2 RAE1 SEMA3A FKBP10 HM13 SLC30A1 KRTDAP LPAR1 CDH13 SMC6 YME1L1 PLEKHA3 COMMD8 NFRKB MRPS11 RMP24 JCAD BPNT2 WBP4 NR3C1 RAD23B RSRC1 PPP1R10 MDK MEF2D OTULINL DIO3 FAM180A SSC5D NME1 FOS HLA-C CHRDL1 ZMYND8 INHBA PTGER3 LETMD1 SRPK1 SLITRK4 GBP1 CCDC102B COPS8 STX16 GOSR1 COMTD1 FZD1 COL15A1 NDFIP2 COL6A3 SNX6 RNFT1 GLIS2 LAMA2 RETSAT NMB CTDNEP1 GATAD1 PAMR1 CCDC51 RXYLT1 NTPCR GLIPR2 IFT74 FKBP9 NIBAN1 AKAP12 CRIM1 ETS2 ABCF1 THBS2 MOXD1 ECM1 CACNB4 TNFSF10 TIMP3 NRP1 CAPG TRIM8 YWHAH GGT5 MAFB ARPP19 GPX3 GADD45G IGFBP2 ARHGEF2 DUSP4 FARS2 TSKU GADD45A FGL2 RAB13 SNED1 SLC39A7 CEP95 KCNK2 AHCYL1 MRPS31 HSPB8 CKS2 PGP CERCAM GON4L AVPI1 ANKRA2 LMNA FAM53C AIFM2 EHBP1 REV3L LACTB2 SLC25A4 MARCKSL1 DEAF1 DSE MDFI ARID5A ANK2 MFGE8 APOL6 UBN1 CTSS TGFB3 COL14A1 TNPO1 SLC29A1 IER5 HLA-F OAS1 IFI16 UQCC2 HIC1 BAG2 APPL2 BAZ1A CCL19 SEMA3D ICAM1 CCDC91 PLA2R1 TM4SF1 ARPIN RHOBTB3 NMRK1 AKR1C2 GGA1 OLFML2A MTSS2 HSPA1B ADM DDX21 CXCL1 MTERF3 PCGF6 FAM3C LDLR DHX30 LIMS1 PALMD RGMA TGFBI RANBP9 MED4 TSHZ2 C14orf132 KLF6 MEGF6 CTSL MAGED1 TLCD2 F2R MPDZ SLC40A1 ELK4 IFI27 LYSET HSBP1L1 VGLL3 ITGB5 CYLD CYS1 LTBP2 JPT1 S100A11 FHL1 SCGB2A2 ZNF224 ADAMTS5 IRAK1 HOMER3 ACAT1 COX7A1 IL15RA CYGB LRRC58 CHP1 UTP18 CD79B ITPRIPL2 PLEKHA4 SLC52A2 SMAD4 CD63 HABP4 GON7 NREP SPIDR RSPO4 PDLIM5 CFB BMS1 C12orf75 SQSTM1 COL13A1 IL17D TMEM119 KLF5 COL6A2 NR1D1 ABCA8 ANKH KCTD9 PROCR PERP OAF KRT1 RPL39L ANTXR1 ZMYM5 ALDH1A1 ARL13B HLA-DPB1 VEGFA ACKR4 GAS6 CHCHD3 BCAS2 KIAA0232 SPON1 PLXDC1 DDRGK1 SFR1 ADIRF MT1M S1PR2 PSD3 SEMA5A WTAP PLBD1 L3HYPDH KLF4 SLC16A2 IRF7 FCHO2 YES1 PLP1 GNAI2 SOAT1 MYO1B TGS1 HBB ANGPTL2 LGMN COPS2 RBP5 KLHL21 MMP19 C2orf69 ESYT2 SOX4 MAD1L1 NRP2 RUFY2 THBD ABHD5 CGNL1 YPEL2 DDIT3 CD151 BST2 UBE2E2 AK5 FGF7 MAN1C1 ERCC3 TSHZ1 CDK9 BLVRA CXCL14 BABAM2 CD74 IL1R1 ARPC1B OST4 BAZ1B NAPRT AMOTL2 TPST1 EIF2B3 GSTM4 EPAS1 ACTN1 GRN ANKRD11 EMILIN1 GPM6B TRIM27 NOL8 TNFAIP3 SMC2 MSANTD3 BMP4 PSME2 EXOSC1 PELO DYNLT1 BASP1 CEP162 H1-10 BGN NSL1 FBN1 RAB18 HSD3B7 NEK6 FBLN2 PSMC2 ARHGAP32 ADGRE5 BAG3 GREM2 CSF1 TIMP1 NELL2 NPDC1 MRPS30 LTBP1 IL7 SPATS2L CXCL2 MDM2 NIFK PES1 FDXR CLK1 MAEA TIMM9 LRMDA SERTAD4 NFKBIA ID4 MRAS SPOCK1 PHIP NR4A1 TMEM237 AAR2 LRRC42 YIF1A PEX10 P4HA1 S100A6 HES4 METTL15 PLIN3 PARD3B PDGFRB C1QTNF2 S100A14 SEMA3C NSFL1C ADAMTS1 IFIT3 CMAS ZNF32 IFI44L EIF3J MFAP5 RELB UGDH SC5D RNF135 IGFBP7 S100A10 EFNB1 ANXA5 MRPL11 NADK SLC43A3 TRPC4AP DHRS3 CDKN1A STMN1 POMP POLR3C EIF5A HLA-DRA TPP1 PODN PCBP4 SLFN11 DESI2 RFTN1 UQCC5 SUGCT CNTN1 SEC61G ZBTB43 HARS1 CCDC186 H1-2 LTN1 MFAP1 HOXA9 ARF4 CYP7B1 ASAP1 C19orf25 TXNRD2 DDAH1 VOPP1 SLC2A3 CCNL1 CSGALNACT1 PTGER4 UAP1 DHRS12 FTO UBE4B PTS RUNX1 HSPD1 MARCKS CD14 CRIP2 MAP2K7 OSMR XBP1 GALK2 NPC2 GGCT TSPAN8 MYLK GLDN RPS28 ADAMTS2 PCDH18 GNPTAB MMP2 INAFM1 IDS TPRG1 IFI44 BTG3 ITGAE COL6A6 REST DPT RAI14 RNF166 SF3A1 TWIST2 CDV3 PAPPA ACAT2 SPARC CAV1 BRI3 LRRC15 IQCB1 HOXA10 C2 AUH MT-ND3 RRM1 KRAS FHL3 LAMC3 CALR RCN3 GGH F3 CRYAB COQ7 XPO1 PCOLCE TMEM204 PARP14 FMO1 ATP1B3 RSPRY1 RGS22 ATM CHCHD10 SPARCL1 SLFN5 GTPBP4 CATSPERZ CHD1 PDLIM1 CD9 RHOC NFIL3 TJP1 MEF2C DIO2 PTPN11 CPLANE1 PLA2G2A UBL4A CCDC80 VAMP5 SPNS1 PPP1CB RTCB FABP5 TPRG1L WARS2 S100A3 H2AX IFNAR2 HOXA11 PHAX MX1 RARRES2 DCPH1 CDK4 TGFBR2 LRRC59 MAP3K8 TRAFD1 RHOD CYCS POSTN NDRG2 GOLGB1 YBX3 C1R MRNIP TUBB4B SMYD2 INTS14 RPL37 MAP7D1 ISOC2 SCPEP1 ING3 APOL2 SLC17A5 LOX ARHGDIB DNAJC25 ATF5 MRPL47 TNS1 NDUFAF1 ITM2C ANP32E BIRC3 ACADM ICAM3 ADA SMYD4 CLIC2 PDRG1 PYCARD ERLIN1 RDH5 PPP1R15A PPL PLAAT3 CHMP2B S100A13 SLMAP STAT1 HLTF MFAP4 PTBP2 TMEM100 PSMB10 ACVR2A OSR1 IGF1 CROT ADH1B FAM20C MCL1 CPED1 ALKAL2 NAP1L3 UBE2D1 TXNIP GALNT16 ID3 PXMP2 FRMD6 CD44 RASA3 PODNL1 NIP7 USP16 NKD2 EIF4A3 PKM NAB2 FKBP5 KDELR3 THSD4 ACOT2 TAF10 CEP44 JUN IDH2 BTN2A1 ZFP36 CDC14B GNL2 HSD11B1 VASN CFD SURF4 TGFB1 GADD45B SRPX NMI GPN3 ODR4 CAPN1 LCA5 ESRRA MCOLN3 LGALS3BP CHN1 ECM2 CMTM3 SNX2 USP3 CTNNB1 BCL3 S100A16 COL6A1 POLR2L ITIH5 COL23A1 THOC6 SIRPA GAMT FAP KIF5B UBE2D4 KHDRBS3 EPB41L3 CEP63 POP4 AGPAT2 EBP RPL36 HNRNPH1 MT1F FUCA1 RLIG1 TPT1 DAG1 MT2A TFDP1 CTSC ZPR1 CEBPB PTH1R ATF3 HTATIP2 ASIP CCN1 FAM43A RNF24 NXT1 CFH NID2 DRAM1 C17orf58 ANAPC10 MSC CREB3L1 PLAAT4 RPP30 CCDC71L CTTN TPPP3 GLA CYP4B1 BST1 SDAD1 GCA ENO1 FAM180B ABHD2 P4HB CD58 COPS3 STX8 NNMT RAMP2 IER5L LMO4 NBL1 RAB9A LY96 ACTB CDIP1 GGA2 EHD4 RB1CC1 PARP9 HMGN5 COL1A2 USP53 CDC42EP4 NUDT9 SMOC2 GLRB LRIG3 ABCA1 CCDC43 ID1 ASPN CNTLN TRIM7 SCARA3 CDADC1 ODC1 KANK1 PHLDB1 MLLT10 APOD PYGL ATOH8 TAP1 CXXC5 COL12A1 ICAM2 CD34 SCARF2 STEAP2 CLK4 REL MTRF1L KIF1B ENPP2 PLTP IFT88 C1orf198 PLXDC2 BRD8 PXDC1 PPP1R14B CILP SUN1 CCPG1 LMCD1 HLA-DPA1 CMBL PLIN2 SPATA33 ZFAND2B COL8A2 MMP24OS IFIT2 PRXL2C SRPK2 RASD1 EFEMP1 OLFML2B FTH1 PDGFRL CP TMEM41B MAT2B AXIN2 JAM2 EXOC5 ACSL3 RPGRIP1L ARHGAP24 MMP23B GBE1 ITGBL1 P4HA2 MAMDC2 MAP3K6 MEOX2 MRPL49 CCN5 CPXM1 RSPO1 HNRNPD SOCS2 SLC5A3 APOL1 RFK MXRA8 CCNY ABCA9 CPE CSTA LITAF MIS18A DNAJB1 BEX4 EIF4E LUM HYAL2 THBS4 ELN SNX8 FRMD4B MXI1 GLMP MX2 SLIT2 GLS TNIP1 TXNL4A PCGF3 TUBA1B SLC35A4 COL5A3 TACSTD2 TP53I3 ZFP36L1 GLRX CCDC146 IKBIP NUDT22 FYN CCDC85B PTGES2 ISG15 TCN2 FAM13C BHLHE40 UTP4 NUP42 NDUFS1 IGFBP6 FOSB KCNMB1 PODXL2 PTGES MMP14 ANGPTL1 PALLD DCD GORAB PRELP HNMT GFRA1 RGL1 TCIM EPSTI1 ANKRD10 SS18L2 GLUL SMC4 PLK2 LBH ANKRD28 PHETA2 ANPEP RPL37A KLHL42 C1orf56 TNFRSF11B MAOB MYLIP STEAP1 ERAP2 TIMM21 AQP1 CCDC88A CRISPLD2 MTRES1 LDHA GABPA HSD17B14 NDUFAF4 SERPINA5 CENPW KPNA2 ZMAT3 IFI6 STC2 CCT6A GNPDA1 COQ9 AHI1 SIKE1 ACTA2 PPP1R15B MTF2 RGS3 HADH CD276 CDC42EP3 CAMK1D CD248 CDO1 TMED3 RRAS2 CLPX GREM1 WIF1 BRIX1 IRX1 PEX5 MTSS1 CDC42EP1 ENHO SYNPO2 EHD1 ZYX HIF1A CFAP410 TMEM208 GNA11 ANGPTL4 GAPDH ATP23 OGN SLC1A5 PIM3 MRPL28 ZNF302 EDN3 VCL A1BG DCAF11 HTRA1 ZNF770 MYH9 TWSG1 ZCCHC7 SEMA3B MT1E SERF2 PIM1 RCHY1 ACTN4 NT5DC1 PXDN EPS8 CASP1 PAM CTSB C11orf96 TAX1BP3 KBTBD3 NCSTN CLEC2B EMP3 IRF9 H1-0 ATF6 CHPF GLRX2 ICE1 ABCA10 APCDD1 MAF PTN ATP6V0B FMOD RECK PTP4A2 BIN1 MRPS2 PNRC1 CWC27 MINDY2 SNAI1 BAX CEP170 P3H1 MBP CEBPD GEMIN2 ARSA CCDC3 ITGA11 ADAMTS12 PDIA4 TFPI UCHL1 CCL2 MRPL46 TMTC2 PTGIR BBC3 UTRN MAP4K4 METRNL TXLNG CYP26B1 INHBB HBA2 PHLDA2 LOXL2 LOXL1 KLF11 ZC3HAV1 RIN2 UPP1 CCN2 CELF2 ROBO2 CDC42 UBE2S ISM1 TENT5A PYCR1 PNPLA2 RGCC HMCES ZNF385A SLC39A8 MEST EMID1 CYB561D2 SGCA RND3 SFRP2 FOXP1 ZC3H12A C1QTNF6 F10 VMA12 WIPI1 RPL39 AP4M1 FAM20A FAM107B CCDC14 ATOX1 FZD7 HSPA1A CDC42EP2 WIPF1 RIDA S100A4 SERTAD1 HELZ2 GLTP SNX12 GBP3 STMN2 CST3 PRSS23 MYL12A BTBD7 PCNA HLA-B KRT5 UTP3 KAT6B HIGD1A SOCS1 USP22 FSCN1 RBPMS HIBCH LIAS TKT FAH STAU1 NCALD AKR1C1 HSPB3 CGRRF1 PDLIM7 FBXL5 ZNF385D BTG2 SOD2 FST ISLR PTGR3 TMEM45A AP5Z1 ZNF24 ANKRD26 MGLL PRSS12 BCAR1 MYC CDC42EP5 RSPO3 TCAF1 SH3PXD2A TNMD RAB32 CASC3 SRA1 LYAR DNAJB9 SLC25A5 ZMPSTE24 ARRDC3 ITGA5 BEND6 LRRCC1 CCT3 LAP3 PTP4A1 OSTF1 EGR1 A2M MAD2L1BP SGCB LTBP4 RETREG1 ADRA2A FTL UGGT2 MNS1 IFT52 CDKN2C IFITM3 CYP1B1 PER1 SERPINE2 GCHFR SH3BGRL3 TTC14 MTX2 PRKCI TRPT1 CCNQ CH25H INSIG1 TOB1 AP1S1 NRBF2 ACYP1 PALM KLHL36 MYL9 MT1X YIF1B UGCG OSBPL8 CTSD SFN PCCB HOXC8 SYNE2 LARP1 NOC3L CDC42BPB ACTR2 GPX7 P3H3 CDKN1B RENBP FAM107A SLIRP KDSR LIMCH1 CHD4 FAM217B WARS1 TYMP MGST1 H2AZ1 SERPINH1 HEXIM1 EFEMP2
Column: DataSheet9.csv--gene

Paper: PMC13534019 (part 2 of 2)
